Paper: PMC9512824
Gene lists read by software from the paper's tables and supplementary files (Rummagene). Names were converted to human gene symbols, whatever the organism studied; row order is not kept.

Column: 41467_2022_32761_MOESM4_ESM.xlsx-Figure_2-Unnamed_1
Genes (9): C5, C9, C4A, SUPT20H, C12orf57, C3, C2, C6, C7
